Source: Rummagene, which extracts columns of genes from supplementary tables. Genes are given as human symbols even where the study used another organism, and not in the table's order.

Genes (37): BAAT, SLCO1B3, ABCB4, VIPAS39, SERPINA1, CYP7B1, CYP27A1, ATP8B1, SLC27A5, ABCG5, ABCG8, HSD3B7, CCBE1, BCS1L, CDC50B, TJP2, CYP7A1, SLC10A7, SLC25A13, AKR1D1, AMACR, CLDN1, SLCO2B1, EPHX1, HSD17B4, VPS33B, CYP8B1, CDC50A, SLCO1A2, CFTR, SLCO1B1, NOTCH2, ABCB11, SLCO4A1, SLC4A2, JAG1, NR1H4
Column: etm-12-05-3294.nxml--Gene
Caption: genes that affect bile acid homeostasis uniquely, only 12 exonic nonsynonymous SNPs were detected (**Table III**)  Nonsynonymous exonic SNPs detected in genes that may affect bile acid homeostasisATP8B1ABCB11TJP2VPS33BVIPAS39CCBE1AMACRCYP7A1AKR1D1HSD3B7CYP7B1CYP27A1SLC27A5BAATHSD17B4SLC25A13SERPINA1BCS1LABCB4CLDN1JAG1NOTCH2CFTRCirhinSLC10A2 (ABST)EPHX1NTCP (SLC10A1)ABCC2 (MRP2)SLCO1B3SLCO1B1MRP6 (ABCC6)ABCG5ABCG8SLCO2B1SLCO1A2SLCO4A1SLC51A (OSTα)SLC51B (OSTβ)TMEM30ATMEM30BTMEM30CNR1H4CYP8B1SLC4A2SLC10A7SLC22A1 (OCT-1)SLC22A7 (OAT-2)MDR1 (ABCB1)MRP3 (ABCC3)MRP4 (ABCC4)SLC47A1 (MATE-1)

Paper: PMC5103782
